Source: Rummagene, which extracts columns of genes from supplementary tables. Genes are given as human symbols even where the study used another organism, and not in the table's order.

Genes (582): AASS, ABAT, ABCB8, ABCD3, ABHD10, ABHD11, ACAA2, ACACB, ACAD11, ACAD8, ACAD9, ACADM, ACADS, ACADSB, ACADVL, ACAT1, ACCS, ACOT2, ACOT7, ACP6, ACSF2, ACSF3, ACSL1, ACSL6, ACSM1, ACSS1, ACSS3, ADCK1, ADCK2, ADCK5, ADHFE1, AGK, AGPAT4, AIFM2, AIFM3, AK3, AKAP10, AKR7A2, ALDH18A1, ALDH2, ALDH3A2, ALDH4A1, ALDH5A1, ALDH7A1, ALDH9A1, ALKBH1, ALKBH7, AMACR, AMT, ANGEL2, ANTKMT, ARMC10, ATAD3A, ATAD3B, ATP23, ATP5F1A, ATP5F1C, ATP5F1D, ATP5IF1, ATP5MC1, ATP5MC3, ATP5MJ, ATP5PD, ATP5PO, ATPAF2, ATPSCKMT, AUH, BAK1, BAX, BBC3, BCAT2, BCKDHA, BCKDHB, BCKDK, BCL2L13, BCO2, BDH1, BLOC1S1, BOK, BOLA1, C1QBP, C2orf69, C5orf63, CARS2, CASP3, CASP8, CASP9, CAT, CBR3, CBR4, CCDC127, CHCHD2, CHCHD3, CHCHD5, CHCHD7, CHPT1, CISD1, CLPB, CLPP, CLYBL, COA1, COA5, COA6, COASY, COMT, COMTD1, COQ2, COQ4, COQ5, COQ6, COQ7, COQ8A, COQ8B, COX11, COX14, COX16, COX4I1, COX6B1, COX6B2, COX8A, COXFA4L3, CPT1B, CPT1C, CRAT, CRLS1, CRYZ, CYB5B, CYB5R3, CYP27A1, D2HGDH, DCAKD, DCXR, DECR1, DELE1, DGLUCY, DGUOK, DHRS1, DHRS4, DHTKD1, DLD, DMAC2, DMPK, DNA2, DNAJC15, DNLZ, DUS2, DUT, EARS2, ECH1, ECHDC1, ECHDC2, ECHDC3, ECI1, ECI2, EHHADH, ELAC2, ENDOG, EPHX2, ERAL1, ETFA, ETFB, ETFBKMT, ETFDH, ETFRF1, ETHE1, FAHD1, FAM185A, FARS2, FASN, FASTK, FASTKD1, FASTKD2, FASTKD3, FASTKD4, FBXL4, FDX1, FDXR, FECH, FH, FIS1, FOXRED1, FPGS, GATB, GATC, GATD3, GATM, GCAT, GCDH, GCSH, GFER, GFM1, GHITM, GLDC, GLOD4, GLRX2, GLRX5, GLS, GLUD1, GLYCTK, GOT2, GPAT2, GPD2, GPX4, GRHPR, GRPEL1, GSTK1, GSTZ1, GTPBP10, GTPBP3, GUF1, HADH, HADHB, HAGH, HDHD3, HDHD5, HEBP1, HEMK1, HIBADH, HIBCH, HIGD1A, HIGD2A, HINT1, HMGCL, HSD17B4, HSD17B8, HSDL1, HSDL2, HTATIP2, HTRA2, IARS2, IBA57, IDH3B, IMMP2L, IMMT, ISCA1, ISCA2, ISCU, IVD, KGD4, KMO, KYAT3, LACTB, LACTB2, LAP3, LARS2, LETMD1, LIAS, LIG3, LIPT1, LONP1, LRPPRC, LYPLAL1, LYRM4, LYRM7, LYRM9, MAIP1, MAVS, MCAT, MCCC1, MCCC2, MCL1, MCUR1, ME2, ME3, MECR, METAP1D, METTL17, METTL4, METTL8, MFF, MFN1, MFN2, MGME1, MGST3, MICOS10, MICU1, MICU2, MIEF2, MIGA2, MIMS2, MLYCD, MMAB, MMUT, MOCS1, MPC1, MPV17L, MPV17L2, MRM2, MRPL1, MRPL10, MRPL12, MRPL14, MRPL15, MRPL18, MRPL19, MRPL20, MRPL21, MRPL23, MRPL28, MRPL3, MRPL30, MRPL34, MRPL35, MRPL36, MRPL38, MRPL39, MRPL4, MRPL40, MRPL41, MRPL42, MRPL43, MRPL44, MRPL48, MRPL50, MRPL51, MRPL52, MRPL54, MRPL57, MRPS10, MRPS15, MRPS16, MRPS26, MRPS6, MRPS7, MRPS9, MRS2, MSRA, MSRB2, MTARC1, MTARC2, MTERF2, MTERF4, MTFMT, MTFP1, MTFR1, MTG1, MTG2, MTHFD2, MTHFS, MTIF2, MTIF3, MTO1, MTPAP, MTRF1, MTRF1L, MTRFR, MTX1, MUL1, MUTYH, NADK2, NAGS, NARS2, NAXD, NAXE, NBR1, NDUFA10, NDUFA11, NDUFA12, NDUFA13, NDUFA2, NDUFA3, NDUFA6, NDUFA7, NDUFA9, NDUFAF1, NDUFAF5, NDUFAF7, NDUFAF8, NDUFB1, NDUFB10, NDUFB2, NDUFB8, NDUFB9, NDUFC2, NDUFS2, NDUFS4, NDUFS5, NDUFS8, NDUFV2, NDUFV3, NEU4, NIPSNAP1, NIPSNAP3A, NLN, NME4, NME6, NMNAT3, NNT, NOA1, NOCT, NRDC, NSUN2, NSUN4, NT5DC2, NT5DC3, NT5M, NUDT13, NUDT2, NUDT5, NUDT9, OAT, OCIAD1, OGDH, OMA1, OPA1, OSGEPL1, OXLD1, OXNAD1, PAM16, PARK7, PARL, PARS2, PCCA, PCCB, PCK2, PDE2A, PDF, PDHB, PDHX, PDK1, PDK2, PDPR, PDSS1, PET100, PGS1, PHYH, PICK1, PIF1, PIGBOS1, PISD, PITRM1, PLD6, PLGRKT, PLPBP, PLSCR3, PMAIP1, PNKD, POLDIP2, POLG2, POLRMT, PPA2, PPIF, PRDX2, PRDX3, PRDX5, PRDX6, PRELID1, PRELID3A, PRKACA, PRORP, PRXL2A, PTGR3, PUSL1, PYCR1, PYCR2, QDPR, QRSL1, RAB24, RBFA, RDH13, RECQL4, RHOT1, RIDA, RMDN1, RMND1, RPIA, RPUSD3, RTL10, RTN4IP1, SAMM50, SARDH, SARS2, SCO1, SCP2, SDHA, SDHAF4, SDHC, SDR39U1, SDSL, SELENOO, SERAC1, SERHL2, SETD9, SFXN1, SFXN2, SFXN3, SFXN4, SIRT3, SIRT4, SLC25A1, SLC25A10, SLC25A11, SLC25A12, SLC25A13, SLC25A16, SLC25A19, SLC25A21, SLC25A23, SLC25A24, SLC25A25, SLC25A26, SLC25A29, SLC25A34, SLC25A35, SLC25A37, SLC25A38, SLC25A39, SLC25A40, SLC25A41, SLC25A45, SLC25A46, SLC25A51, SLC30A9, SLC8B1, SLIRP, SMDT1, SMIM20, SMIM8, SNAP29, SOD1, SPATA20, SPG7, SPHK2, SPIRE1, SPR, SPRYD4, SPTLC2, SQOR, STX17, STYXL1, SUCLG1, SUCLG2, SUOX, SUPV3L1, SURF1, TAMM41, TCAIM, TDRKH, TFAM, THEM4, TIMM10, TIMM10B, TIMM13, TIMM44, TIMMDC1, TK2, TMEM126B, TMEM14C, TMEM186, TMEM205, TMEM65, TOMM34, TOMM40L, TOMM6, TOMM7, TOP1MT, TOP3A, TRAP1, TRIT1, TRMT61B, TRMU, TRNT1, TSPO, TSTD1, TTC19, TUFM, TXN2, TXNRD1, TXNRD2, UCP2, UNG, UQCC1, UQCR10, USP30, VARS2, VDAC2, VWA8, WARS2, XPNPEP3, YBEY, YME1L1, YRDC
Column: Table1.xlsx-pca_gtex_blood-TableS12

Genes (580): AASS, ABAT, ABCB8, ABCD3, ABHD10, ABHD11, ACAA2, ACACB, ACAD11, ACAD8, ACAD9, ACADM, ACADS, ACADSB, ACADVL, ACAT1, ACCS, ACOT2, ACOT7, ACP6, ACSF2, ACSF3, ACSL1, ACSL6, ACSM1, ACSS1, ACSS3, ADCK1, ADCK2, ADCK5, ADHFE1, AGK, AGPAT4, AIFM2, AIFM3, AK3, AKAP10, AKR7A2, ALDH18A1, ALDH2, ALDH3A2, ALDH4A1, ALDH5A1, ALDH7A1, ALDH9A1, ALKBH1, ALKBH7, AMACR, AMT, ANGEL2, ANTKMT, ARMC10, ATAD3A, ATAD3B, ATP23, ATP5F1A, ATP5F1C, ATP5F1D, ATP5IF1, ATP5MC1, ATP5MC3, ATP5MJ, ATP5PD, ATP5PO, ATPAF2, ATPSCKMT, AUH, BAK1, BAX, BBC3, BCAT2, BCKDHA, BCKDHB, BCKDK, BCL2L13, BCO2, BDH1, BLOC1S1, BOK, BOLA1, C1QBP, C2orf69, C5orf63, CARS2, CASP3, CASP8, CASP9, CAT, CBR3, CBR4, CCDC127, CHCHD2, CHCHD3, CHCHD5, CHCHD7, CHPT1, CISD1, CLPB, CLPP, CLYBL, COA1, COA5, COA6, COASY, COMT, COMTD1, COQ2, COQ4, COQ5, COQ6, COQ7, COQ8A, COQ8B, COX11, COX14, COX16, COX4I1, COX6B1, COX6B2, COX8A, COXFA4L3, CPT1B, CPT1C, CRAT, CRLS1, CRYZ, CYB5B, CYB5R3, CYP27A1, D2HGDH, DCAKD, DCXR, DECR1, DELE1, DGLUCY, DGUOK, DHRS1, DHRS4, DHTKD1, DLD, DMAC2, DMPK, DNA2, DNAJC15, DNLZ, DUS2, DUT, EARS2, ECH1, ECHDC1, ECHDC2, ECHDC3, ECI1, ECI2, EHHADH, ELAC2, ENDOG, EPHX2, ERAL1, ETFA, ETFB, ETFBKMT, ETFDH, ETFRF1, ETHE1, FAHD1, FAM185A, FARS2, FASN, FASTK, FASTKD1, FASTKD2, FASTKD3, FASTKD4, FBXL4, FDX1, FDXR, FECH, FH, FIS1, FOXRED1, FPGS, GATB, GATC, GATD3, GATM, GCAT, GCDH, GCSH, GFER, GFM1, GHITM, GLDC, GLOD4, GLRX2, GLRX5, GLS, GLUD1, GLYCTK, GOT2, GPAT2, GPD2, GPX4, GRHPR, GRPEL1, GSTK1, GSTZ1, GTPBP10, GTPBP3, GUF1, HADH, HADHB, HAGH, HDHD3, HDHD5, HEBP1, HEMK1, HIBADH, HIBCH, HIGD1A, HIGD2A, HINT1, HMGCL, HSD17B4, HSD17B8, HSDL1, HSDL2, HTATIP2, HTRA2, IARS2, IBA57, IDH3B, IMMP2L, IMMT, ISCA1, ISCA2, ISCU, IVD, KGD4, KMO, KYAT3, LACTB, LACTB2, LAP3, LARS2, LETMD1, LIAS, LIG3, LIPT1, LONP1, LRPPRC, LYPLAL1, LYRM4, LYRM7, LYRM9, MAVS, MCAT, MCCC1, MCCC2, MCL1, MCUR1, ME2, ME3, MECR, METAP1D, METTL17, METTL4, METTL8, MFF, MFN1, MFN2, MGME1, MGST3, MICOS10, MICU1, MICU2, MIEF2, MIGA2, MIMS2, MLYCD, MMAB, MMUT, MOCS1, MPC1, MPV17L, MPV17L2, MRM2, MRPL1, MRPL10, MRPL12, MRPL14, MRPL15, MRPL18, MRPL19, MRPL20, MRPL21, MRPL23, MRPL28, MRPL3, MRPL30, MRPL34, MRPL35, MRPL36, MRPL38, MRPL39, MRPL4, MRPL40, MRPL41, MRPL42, MRPL43, MRPL44, MRPL48, MRPL50, MRPL51, MRPL52, MRPL54, MRPL57, MRPS10, MRPS15, MRPS16, MRPS26, MRPS6, MRPS7, MRPS9, MRS2, MSRA, MSRB2, MTARC1, MTARC2, MTERF2, MTERF4, MTFMT, MTFP1, MTFR1, MTG1, MTG2, MTHFD2, MTHFS, MTIF2, MTIF3, MTO1, MTPAP, MTRF1, MTRF1L, MTRFR, MTX1, MUL1, MUTYH, NADK2, NAGS, NARS2, NAXD, NAXE, NBR1, NDUFA10, NDUFA11, NDUFA12, NDUFA13, NDUFA2, NDUFA3, NDUFA6, NDUFA7, NDUFA9, NDUFAF1, NDUFAF5, NDUFAF7, NDUFAF8, NDUFB1, NDUFB10, NDUFB2, NDUFB8, NDUFB9, NDUFC2, NDUFS2, NDUFS4, NDUFS5, NDUFS8, NDUFV2, NDUFV3, NEU4, NIPSNAP1, NIPSNAP3A, NLN, NME4, NME6, NMNAT3, NNT, NOA1, NOCT, NRDC, NSUN2, NSUN4, NT5DC2, NT5DC3, NT5M, NUDT13, NUDT2, NUDT5, NUDT9, OAT, OCIAD1, OGDH, OMA1, OPA1, OSGEPL1, OXLD1, OXNAD1, PAM16, PARK7, PARL, PARS2, PCCA, PCCB, PCK2, PDE2A, PDF, PDHB, PDHX, PDK1, PDK2, PDPR, PDSS1, PET100, PGS1, PHYH, PICK1, PIF1, PISD, PITRM1, PLD6, PLGRKT, PLPBP, PMAIP1, PNKD, POLDIP2, POLG2, POLRMT, PPA2, PPIF, PRDX2, PRDX3, PRDX5, PRDX6, PRELID1, PRELID3A, PRKACA, PRORP, PRXL2A, PTGR3, PUSL1, PYCR1, PYCR2, QDPR, QRSL1, RAB24, RBFA, RDH13, RECQL4, RHOT1, RIDA, RMDN1, RMND1, RPIA, RPUSD3, RTL10, RTN4IP1, SAMM50, SARDH, SARS2, SCO1, SCO2, SCP2, SDHA, SDHAF4, SDHC, SDR39U1, SDSL, SELENOO, SERAC1, SERHL2, SETD9, SFXN1, SFXN2, SFXN3, SFXN4, SIRT3, SIRT4, SLC25A1, SLC25A10, SLC25A11, SLC25A12, SLC25A13, SLC25A16, SLC25A19, SLC25A21, SLC25A23, SLC25A24, SLC25A25, SLC25A26, SLC25A29, SLC25A34, SLC25A35, SLC25A37, SLC25A38, SLC25A39, SLC25A40, SLC25A41, SLC25A45, SLC25A46, SLC25A51, SLC30A9, SLC8B1, SLIRP, SMDT1, SMIM20, SMIM8, SNAP29, SOD1, SPATA20, SPG7, SPHK2, SPIRE1, SPR, SPRYD4, SPTLC2, SQOR, STX17, STYXL1, SUCLG1, SUCLG2, SUOX, SUPV3L1, SURF1, TAMM41, TCAIM, TDRKH, TFAM, THEM4, TIMM10, TIMM10B, TIMM13, TIMM44, TIMMDC1, TK2, TMEM126B, TMEM14C, TMEM186, TMEM205, TMEM65, TOMM34, TOMM40L, TOMM6, TOMM7, TOP1MT, TOP3A, TRAP1, TRIT1, TRMT61B, TRMU, TRNT1, TSPO, TSTD1, TTC19, TUFM, TXN2, TXNRD1, TXNRD2, UCP2, UNG, UQCC1, UQCR10, USP30, VARS2, VDAC2, VWA8, WARS2, XPNPEP3, YBEY, YME1L1, YRDC
Column: Table1.xlsx-pca_gtex_blood-Unnamed_2

Genes (295): AADAT, ABCD3, ABHD10, ABHD11, ACAD11, ACAD9, ACADM, ACADS, ACCS, ACO2, ACOT2, ACP6, ACSF3, ACSM1, ACSM3, ADCK1, ADCK2, ADCY10, ADHFE1, AGK, AGPAT5, AGXT, AKAP10, ALDH1L2, ALDH7A1, ALDH9A1, ALKBH1, AMT, ANGEL2, ARMC10, ATAD3B, ATP23, ATP5IF1, ATP5MC2, ATP5MC3, ATP5MJ, ATPAF2, BAK1, BCKDHA, BCL2L13, BCL2L2, BCO2, BID, BOK, BPHL, C8orf82, CARS2, CASP9, CAT, CBR3, CCDC90B, CEP89, CHDH, CKMT1A, CLPP, CMC1, COA1, COA6, COASY, COQ5, COQ6, COQ7, COX14, COX16, COX19, COX6B1, COX7A2L, COX8A, CPOX, CPT1B, CPT1C, CROT, CRYZ, D2HGDH, DCAKD, DCXR, DHODH, DHRS1, DHRS4, DMPK, DNA2, DNAJC11, DNAJC15, DNLZ, EARS2, ECHDC3, ECI1, EFHD1, EHHADH, ELAC2, EPHX2, ETFDH, ETHE1, EXOG, FAHD1, FASTK, FASTKD1, FASTKD4, FECH, FIS1, FOXRED1, GATC, GATD3, GCDH, GCSH, GFM1, GHITM, GLDC, GLRX5, GPAM, GPAT2, GPX4, GRHPR, GRPEL1, GSTK1, GTPBP10, GUF1, HADHB, HAGH, HDHD3, HIBCH, HSD17B4, HSD17B8, IMMT, IVD, KYAT3, LDHAL6B, LDHD, LIG3, LIPT1, LONP1, LRPPRC, LYRM2, LYRM4, LYRM9, MAVS, MFN1, MGME1, MGST3, MIPEP, MIX23, MRM2, MRPL14, MRPL18, MRPL19, MRPL20, MRPL21, MRPL23, MRPL27, MRPL30, MRPL34, MRPL35, MRPL38, MRPL39, MRPL4, MRPL41, MRPL42, MRPL54, MRPL9, MRPS10, MRPS14, MRPS7, MRPS9, MRS2, MTERF4, MTFR1L, MTG1, MTG2, MTHFS, MTIF2, MTIF3, MTO1, MTRES1, MTRF1, MTRF1L, MTX2, MUL1, NAGS, NARS2, NAXE, NDUFA10, NDUFA11, NDUFA3, NDUFA6, NDUFAF1, NDUFAF4, NDUFAF5, NDUFAF8, NDUFB1, NDUFS5, NDUFV1, NDUFV3, NEU4, NIPSNAP1, NIPSNAP2, NIPSNAP3A, NIT1, NIT2, NME4, NME6, NMNAT3, NSUN2, NUDT13, NUDT2, OCIAD1, OGDHL, OMA1, OPA1, OXCT2, OXLD1, PAM16, PARK7, PARS2, PCBD2, PCCB, PDF, PDHB, PDHX, PDK1, PDK2, PHYH, PIGBOS1, PITRM1, PLGRKT, PPA2, PRELID1, PRELID3A, PTCD1, PTRH1, PXMP4, QRSL1, RAB24, RBFA, RDH13, RHOT1, RIDA, RMDN1, RPIA, SAMM50, SARDH, SARS2, SDHC, SDSL, SERHL2, SETD9, SFXN2, SFXN4, SIRT4, SLC25A18, SLC25A23, SLC25A26, SLC25A27, SLC25A34, SLC25A39, SLC25A41, SLC25A44, SLC25A48, SLC25A51, SLC30A9, SMDT1, SMIM20, SMIM8, SNAP29, SPATA20, SPHK2, STX17, STYXL1, SUCLA2, SUCLG2, SUOX, SURF1, SYNJ2BP, TAMM41, TARS2, TDRKH, TFAM, THEM4, TIMM10, TIMM10B, TIMM44, TK2, TMEM126B, TMEM143, TMEM65, TOMM6, TOMM7, TRAP1, TRIT1, TRMT61B, TRNT1, TUFM, VARS2, WARS2, XPNPEP3, YBEY
Column: Table1.xlsx-pca_gtex_prostate-TableS13

Genes (295): AADAT, ABCD3, ABHD10, ABHD11, ACAD11, ACAD9, ACADM, ACADS, ACCS, ACO2, ACOT2, ACP6, ACSF3, ACSM1, ACSM3, ADCK1, ADCK2, ADCY10, ADHFE1, AGK, AGPAT5, AGXT, AKAP10, ALDH1L2, ALDH7A1, ALDH9A1, ALKBH1, AMT, ANGEL2, ARMC10, ATAD3B, ATP23, ATP5IF1, ATP5MC2, ATP5MC3, ATP5MJ, ATPAF2, BAK1, BCKDHA, BCL2L13, BCL2L2, BCO2, BID, BOK, BPHL, C8orf82, CARS2, CASP9, CAT, CBR3, CCDC90B, CEP89, CHDH, CKMT1A, CLPP, CMC1, COA1, COA6, COASY, COQ5, COQ6, COQ7, COX14, COX16, COX19, COX6B1, COX7A2L, COX8A, CPOX, CPT1B, CPT1C, CROT, CRYZ, D2HGDH, DCAKD, DCXR, DHODH, DHRS1, DHRS4, DMPK, DNA2, DNAJC11, DNAJC15, DNLZ, EARS2, ECHDC3, ECI1, EFHD1, EHHADH, ELAC2, EPHX2, ETFDH, ETHE1, EXOG, FAHD1, FASTK, FASTKD1, FASTKD4, FECH, FIS1, FOXRED1, GATC, GATD3, GCDH, GCSH, GFM1, GHITM, GLDC, GLRX5, GPAM, GPAT2, GPX4, GRHPR, GRPEL1, GSTK1, GTPBP10, GUF1, HADHB, HAGH, HDHD3, HIBCH, HSD17B4, HSD17B8, IMMT, IVD, KYAT3, LDHAL6B, LDHD, LIG3, LIPT1, LONP1, LRPPRC, LYRM2, LYRM4, LYRM9, MAVS, MFN1, MGME1, MGST3, MIPEP, MIX23, MRM2, MRPL14, MRPL18, MRPL19, MRPL20, MRPL21, MRPL23, MRPL27, MRPL30, MRPL34, MRPL35, MRPL38, MRPL39, MRPL4, MRPL41, MRPL42, MRPL54, MRPL9, MRPS10, MRPS14, MRPS7, MRPS9, MRS2, MTERF4, MTFR1L, MTG1, MTG2, MTHFS, MTIF2, MTIF3, MTO1, MTRES1, MTRF1, MTRF1L, MTX2, MUL1, NAGS, NARS2, NAXE, NDUFA10, NDUFA11, NDUFA3, NDUFA6, NDUFAF1, NDUFAF4, NDUFAF5, NDUFAF8, NDUFB1, NDUFS5, NDUFV1, NDUFV3, NEU4, NIPSNAP1, NIPSNAP2, NIPSNAP3A, NIT1, NIT2, NME4, NME6, NMNAT3, NSUN2, NUDT13, NUDT2, OCIAD1, OGDHL, OMA1, OPA1, OXCT2, OXLD1, PAM16, PARK7, PARS2, PCBD2, PCCB, PDF, PDHB, PDHX, PDK1, PDK2, PHYH, PITRM1, PLGRKT, PPA2, PRELID1, PRELID3A, PTCD1, PTRH1, PXMP4, QRSL1, RAB24, RBFA, RDH13, RHOT1, RIDA, RMDN1, RPIA, SAMM50, SARDH, SARS2, SCO2, SDHC, SDSL, SERHL2, SETD9, SFXN2, SFXN4, SIRT4, SLC25A18, SLC25A23, SLC25A26, SLC25A27, SLC25A34, SLC25A39, SLC25A41, SLC25A44, SLC25A48, SLC25A51, SLC30A9, SMDT1, SMIM20, SMIM8, SNAP29, SPATA20, SPHK2, STX17, STYXL1, SUCLA2, SUCLG2, SUOX, SURF1, SYNJ2BP, TAMM41, TARS2, TDRKH, TFAM, THEM4, TIMM10, TIMM10B, TIMM44, TK2, TMEM126B, TMEM143, TMEM65, TOMM6, TOMM7, TRAP1, TRIT1, TRMT61B, TRNT1, TUFM, VARS2, WARS2, XPNPEP3, YBEY
Column: Table1.xlsx-pca_gtex_prostate-Unnamed_2

Genes (133): ABHD10, ACAA1, ACADM, ACADSB, ACADVL, ACAT1, ACP6, ACSF2, AKR7A2, ALDH2, ALDH5A1, ALDH6A1, APEX1, ARF5, BCAT2, BCL2, BCL2L2, BID, BOLA1, BOLA3, BPHL, CASP3, CAT, CBR3, CHCHD10, CKMT1A, CKMT2, COMT, CPOX, CRAT, CROT, CRYZ, DARS2, DBI, DCXR, DECR1, DLD, DNAJC30, DTYMK, DUT, ECH1, ECHS1, ECI1, ECI2, ETFA, FABP1, FAHD1, FASN, FH, FHIT, FIS1, GATM, GFER, GLRX2, GPX1, GRHPR, GRPEL1, GSR, GSTZ1, GUK1, HADH, HAGH, HDHD3, HEBP1, HIBCH, HINT1, HMGCS2, HSD17B8, HTATIP2, IDI1, ISCU, IVD, KYAT3, LAP3, LDHB, LYPLAL1, MCCD1, MCEE, MCL1, MDH2, MLYCD, MMAB, MPST, MTHFD2, MTHFS, MTIF3, MTPAP, MTRF1L, MUL1, NAXE, NBR1, NFU1, NIT2, NME4, NT5DC3, NT5M, NUDT2, NUDT5, NUDT9, PAICS, PARK7, PCBD2, PDHX, PDK1, PNPO, PPA2, PPIF, PRDX3, PRDX6, PRKACA, PRXL2A, PTGES2, PTGR3, PUS1, QDPR, REXO2, RFK, RIDA, RMDN1, RPIA, RTN4IP1, SARS2, SCO1, SCO2, SDSL, SHMT2, SNAP29, SPATA20, SPHK2, THG1L, TMEM70, TSTD1, UQCRB
Column: Table1.xlsx-pca_pqtl-Unnamed_2

Genes (700): AADAT, AASS, ABAT, ABCB10, ABCB6, ABCB8, ABCD2, ABCD3, ABHD10, ABHD11, ACACB, ACAD8, ACAD9, ACADM, ACADS, ACADSB, ACADVL, ACAT1, ACCS, ACLY, ACOT11, ACOT13, ACOT2, ACOT7, ACP6, ACSF2, ACSF3, ACSL1, ACSL6, ACSM1, ACSM3, ACSM5, ACSS1, ACSS3, ADCK1, ADCK2, ADCK5, ADCY10, ADHFE1, AGK, AGMAT, AGPAT4, AGPAT5, AGXT, AGXT2, AIFM2, AIFM3, AK3, AK4, AKAP1, AKAP10, AKR1B10, AKR7A2, ALAS1, ALDH18A1, ALDH1B1, ALDH1L1, ALDH1L2, ALDH2, ALDH3A2, ALDH4A1, ALDH5A1, ALDH6A1, ALDH7A1, ALDH9A1, ALKBH7, AMACR, AMT, ARF5, ARG2, ASPNAT, ATAD1, ATAD3A, ATAD3B, ATPAF1, AURKAIP1, BAK1, BAX, BBC3, BCAT2, BCKDHA, BCKDHB, BCKDK, BCL2, BCL2A1, BCL2L1, BCL2L10, BCL2L11, BCO2, BDH1, BIK, BLOC1S1, BNIP3, BNIP3L, BOK, BOLA1, BOLA3, C1QBP, C2orf69, C5orf63, C6orf136, C8orf82, CA5A, CARS2, CASP3, CASP8, CASP9, CAT, CBR3, CBR4, CCDC127, CCDC51, CCDC90B, CEP89, CHCHD1, CHCHD2, CHCHD3, CHCHD4, CHCHD5, CHCHD6, CHPT1, CISD1, CISD3, CKMT2, CLPB, CLPP, CLYBL, CMC1, CMPK2, COASY, COMT, COMTD1, COQ10A, COQ2, COQ3, COQ5, COQ6, COQ7, COQ9, COX10, COX11, COX15, COX16, COX17, COX19, COX4I1, COX4I2, COX5A, COX6A2, COX6B2, COX7A1, COX7A2, COX7A2L, COX7B2, COX8C, COXFA4, CPOX, CPT1A, CPT1B, CPT1C, CPT2, CRAT, CRLS1, CROT, CRYZ, CS, CYB5B, CYB5R3, CYC1, CYP11A1, CYP11B1, CYP11B2, CYP24A1, CYP27A1, D2HGDH, DARS2, DBI, DCAKD, DCXR, DECR1, DGUOK, DHODH, DHRS1, DHRS2, DHRS4, DHRS7B, DHX30, DLAT, DLD, DMGDH, DMPK, DNA2, DNAJC11, DNAJC15, DNAJC19, DNAJC30, DNAJC4, DNLZ, DNM1L, ECH1, ECHDC1, ECHDC2, ECHDC3, ECHS1, ECI1, ECI2, ECSIT, EFHD1, ELAC2, ENDOG, EPHX2, ETFA, ETFB, ETHE1, EXD2, EXOG, FABP1, FAHD1, FAM162A, FARS2, FASN, FASTK, FASTKD4, FASTKD5, FBXL4, FDX1, FECH, FHIT, FIS1, FKBP10, FKBP8, FLAD1, FPGS, FTH1, FXN, GADD45GIP1, GATM, GCAT, GCDH, GDAP1, GFM1, GHITM, GLDC, GLOD4, GLRX2, GLRX5, GLS, GLS2, GLYAT, GOLPH3, GOT2, GPAM, GPD2, GPT2, GPX1, GPX4, GRHPR, GRPEL1, GRPEL2, GSR, GTPBP10, GTPBP3, GUF1, GUK1, HADH, HADHA, HADHB, HAGH, HAO2, HDHD3, HEBP1, HIBADH, HINT1, HINT3, HMGCL, HMGCS2, HPDL, HSD17B4, HSD17B8, HSDL1, HSPA9, HTATIP2, HTRA2, IBA57, IDE, IDH2, IDH3A, IDH3B, IDI1, IFI27, IMMT, ISCA1, ISCA2, ISCU, ISOC2, IVD, L2HGDH, LACTB, LAP3, LARS2, LDHAL6B, LDHB, LDHD, LETM1, LETM2, LETMD1, LIAS, LIG3, LIPT2, LONP1, LRPPRC, LYPLAL1, LYRM1, LYRM2, LYRM4, LYRM7, MACROD1, MCAT, MCCC1, MCCC2, MCCD1, MCL1, MCU, MDH2, ME2, ME3, METAP1D, METTL17, METTL4, METTL5, METTL8, MFN2, MGST1, MGST3, MIMS1, MIMS2, MISO1, MLYCD, MMAB, MMADHC, MOCS1, MPV17, MPV17L2, MRPL1, MRPL10, MRPL13, MRPL15, MRPL16, MRPL17, MRPL18, MRPL19, MRPL20, MRPL21, MRPL23, MRPL24, MRPL27, MRPL28, MRPL32, MRPL33, MRPL34, MRPL36, MRPL37, MRPL38, MRPL4, MRPL40, MRPL41, MRPL42, MRPL43, MRPL44, MRPL46, MRPL47, MRPL48, MRPL51, MRPL52, MRPL54, MRPL55, MRPL9, MRPS10, MRPS11, MRPS14, MRPS15, MRPS17, MRPS18A, MRPS18B, MRPS2, MRPS21, MRPS23, MRPS24, MRPS25, MRPS26, MRPS27, MRPS33, MRPS35, MRPS5, MRPS6, MRPS9, MRRF, MRS2, MSRA, MSRB2, MSRB3, MTCH1, MTFMT, MTFP1, MTFR1, MTG1, MTHFD1L, MTHFD2, MTHFS, MTIF2, MTIF3, MTO1, MTPAP, MTRFR, MTX2, MUL1, NAGS, NARS2, NBR1, NDUFA10, NDUFA11, NDUFA12, NDUFA13, NDUFA2, NDUFA5, NDUFA6, NDUFA7, NDUFA9, NDUFAF1, NDUFAF4, NDUFB1, NDUFB2, NDUFB4, NDUFB6, NDUFB9, NDUFC1, NDUFC2, NDUFS2, NDUFS3, NDUFS5, NDUFS6, NDUFS7, NDUFS8, NDUFV2, NDUFV3, NEU4, NFU1, NIF3L1, NIPSNAP1, NIPSNAP3A, NIPSNAP3B, NIT1, NIT2, NLN, NLRX1, NME3, NME4, NME6, NMNAT3, NNT, NOA1, NSUN2, NSUN4, NT5DC2, NT5DC3, NT5M, NTHL1, NUDT13, NUDT19, NUDT8, OAT, OCIAD2, OGDH, OGDHL, OGG1, OMA1, OPA1, OPA3, OSBPL1A, OXA1L, OXCT1, OXCT2, OXNAD1, OXR1, PAM16, PANK2, PARK7, PARL, PARS2, PC, PCBD2, PCCA, PCK2, PDE12, PDE2A, PDF, PDHA2, PDHB, PDHX, PDK1, PDK2, PDK4, PDP1, PDP2, PDSS1, PDSS2, PET117, PGAM5, PGS1, PHYH, PICK1, PIF1, PINK1, PISD, PITRM1, PLD6, PLSCR3, PMAIP1, PMPCA, PMPCB, PNKD, PNPT1, POLDIP2, POLG, POLG2, POLRMT, PPA2, PPIF, PPM1K, PPOX, PPTC7, PRDX2, PRDX3, PRDX5, PRELID1, PRELID2, PREPL, PRODH, PRSS35, PTCD1, PTGR3, PTRH1, PUS1, PXMP4, PYCR2, QDPR, QTRT1, RAB24, RARS2, RBFA, RDH13, RDH14, REXO2, RFK, RHOT1, RHOT2, RMND1, RNASEH1, RPIA, RPUSD3, RPUSD4, RSAD1, RTN4IP1, SAMM50, SARDH, SARS2, SCO2, SCP2, SDHA, SDHAF1, SDHAF2, SDHB, SDHC, SDHD, SDR39U1, SDSL, SERHL2, SFXN1, SFXN2, SFXN4, SFXN5, SHMT2, SIRT3, SIRT4, SIRT5, SLC25A1, SLC25A10, SLC25A13, SLC25A15, SLC25A16, SLC25A18, SLC25A19, SLC25A21, SLC25A23, SLC25A24, SLC25A25, SLC25A26, SLC25A27, SLC25A28, SLC25A29, SLC25A30, SLC25A33, SLC25A34, SLC25A36, SLC25A37, SLC25A38, SLC25A39, SLC25A4, SLC25A40, SLC25A41, SLC25A42, SLC25A44, SLC25A45, SLC25A46, SLC25A47, SLC25A48, SLC30A9, SNAP29, SND1, SOD2, SPATA19, SPATA20, SPG7, SPHK2, SPHKAP, SPIRE1, SPR, SPRYD4, SPTLC2, STARD7, STOM, STX17, STYXL1, SUCLA2, SUCLG1, SUCLG2, SUOX, SURF1, TAMM41, TARS2, TDRKH, TEFM, TFAM, TFB1M, THEM4, THEM5, THG1L, THNSL1, TIMCC, TIMM10, TIMM13, TIMM17A, TIMM22, TIMM44, TIMM50, TIMMDC1, TK2, TMEM11, TMEM177, TMEM186, TMEM65, TMEM70, TOMM20, TOMM34, TOMM40L, TOMM5, TOMM6, TOMM7, TOP1MT, TRAP1, TRIAP1, TRIT1, TRMT1, TRMT61B, TRMU, TRNT1, TRUB2, TSFM, TSPO, TST, TSTD1, TTC19, TXN2, TXNRD1, TXNRD2, UCP1, UCP2, UCP3, UQCC4, UQCR10, UQCR11, UQCRB, UQCRFS1, UQCRH, UQCRQ, VARS2, VDAC1, VPS13D, WARS2, YBEY
Column: Table1.xlsx-pca_mqtl-Unnamed_2

Genes (6): GLOD4, MRPL24, NBR1, NDUFS6, PCBD2, PUS1
Column: Table1.xlsx-pca_exp-TableS21

Genes (5): GLOD4, MRPL24, NDUFS6, PCBD2, PUS1
Column: Table1.xlsx-mediation_pca-Mediation_effects_of_immune_cell_and_metabolites_on_the_associations_between_identified_mitochondrial_genes_and_prostate_cancer

Paper: PMC12411192 (part 4 of 4)
